Gene lists read by software from the paper's tables and supplementary files (Rummagene). Names were converted to human gene symbols, whatever the organism studied; row order is not kept.

Genes (6): NANOG, SOX2, IGF1R, CDX2, POU5F1, SDHA
Column: MRD-92-e70067.nxml-TABLE_1-Gene

Paper: PMC12627932
